Paper: PMC5865639
Source: Rummagene, which extracts columns of genes from supplementary tables. Genes are given as human symbols even where the study used another organism, and not in the table's order.

Column: v1.xml-Table_1-Protein
Genes (9): SMC3, TUBA1A, ITGB1, PDLIM1, HSP90AB1, TRIM28, UPF1, PFKP, ACLY
